Gene lists read by software from the paper's tables and supplementary files (Rummagene). Names were converted to human gene symbols, whatever the organism studied; row order is not kept.

Genes (6): TBXAS1, EIF3H, BCKDHA, IL6, IL15, EIF3K
Column: Table1.xlsx-Supplementary_Table_1-Gene_Synonym2; Table1.xlsx-Supplementary_Table_2-Gene_Synonym2

Genes (8): ADAM7, PTGIS, TBXAS1, IL15, EIF3H, IL6, BCKDHA, EIF3K
Column: Table1.xlsx-Supplementary_Table_10-Gene_Synonym2

Paper: PMC12741143
